Paper: PMC12589638
Gene lists read by software from the paper's tables and supplementary files (Rummagene). Names were converted to human gene symbols, whatever the organism studied; row order is not kept.

Column: 41467_2025_64734_MOESM1_ESM.pdf-0-Gene
Genes (14): MT-ND6, MT-ATP8, MT-ATP6, MT-ND2, MT-ND4, SLC25A1, C2, ME2, MT-ND3, MT-ND5, UQCC5, MT-ND1, GSR, ME1
